Source: Rummagene, which extracts columns of genes from supplementary tables. Genes are given as human symbols even where the study used another organism, and not in the table's order.

Genes (8): ABCC8, GJD2, KCNJ11, OAZ1, PCSK1, PCSK2, SLC30A8, UCN3
Column: main.nxml--Gene

Paper: PMC6543182
